Paper: PMC9871927
Source: Rummagene, which extracts columns of genes from supplementary tables. Genes are given as human symbols even where the study used another organism, and not in the table's order.

Column: Table_1.XLSX-SI_table_3-Unnamed_10
Caption: A full table of the mutations found for each variant can be found in **Supplementary Table 1**  Click here for additional data file
Genes (8): C12orf57, C2, C3, C4A, C5, C6, C7, C9
